Gene lists read by software from the paper's tables and supplementary files (Rummagene). Names were converted to human gene symbols, whatever the organism studied; row order is not kept.

Genes (5): ATRIP, RAD17, RAD9A, ATR, TOPBP1
Column: v1.xml-Table_1-Human

Paper: PMC3024454
